Paper: PMC5370207
Gene lists read by software from the paper's tables and supplementary files (Rummagene). Names were converted to human gene symbols, whatever the organism studied; row order is not kept.

Column: NIHMS822596-supplement-5.xlsx-TableS4_SNP_annotation-Unnamed_4
Caption: **Supplementary Table 4**
Genes (227): JCAD, PSMA1, SUGCT, NHERF2, CEP164, LRRC10B, PRKCE, KDM1A, FHOD3, SLMAP, CACNA1D, NAV1, LHFPL2, FAM13A, WNT9A, PALLD, EVA1C, SLC39A8, GNAO1, MYO9B, INO80, DNAH3, FRK, ZC3HC1, PAPPA2, HMGA2, ADRB1, EBF2, BAG6, GNB1, ZKSCAN1, TNS1, MECOM, CREB5, NUCB2, TMEM144, ARHGAP26, RABGAP1, MICAL3, CCDC6, ESR1, LSP1, ZNF318, CASZ1, TCF7L2, PKHD1, PLEKHA7, NME7, CELA2A, TMEM255B, FBXL19, ULK4, COX14, ARID1B, FAM162A, PREX1, SLC14A2, GOSR2, CDK6, COL4A2, PAX6, STK39, PLCD3, BAG3, BMP6, PRKAG2, FES, TP53, ACE, TCHP, B9D2, EIF2AK4, NFKBIA, PPP6C, CMIP, ITGB5, DCBLD1, BDNF, CDC123, SLC20A2, PTPRN2, LRIG1, PTCD3, MRAS, ADCY3, PAQR5, ARL15, KANSL1, TASOR, CRK, MLIP, IP6K2, REEP3, VCL, CPEB4, SHROOM3, SDCCAG8, NOX4, MYH11, NCAM1, TRPM7, AIG1, FAM186B, SBNO1, ARHGAP24, CDH13, NRG1, SIPA1, HRH1, PLPP3, HDAC7, PDE5A, TNRC6B, MDM4, FBN2, PLXDC2, SVEP1, FERMT2, ARHGAP42, INSR, SMAD3, RYK, AGT, HSCB, NPAS2, MTF1, PHACTR1, CCDC141, ACOX1, FER, GLT8D1, PAX2, SH3TC2, FN1, SARNP, SMG6, GUCY1A1, PKN2, CYP20A1, PIGL, ABO, DPEP1, TNXB, TCF7L1, TM6SF1, TBX2, PLEKHG1, ERG, LEF1, DIP2B, CABCOCO1, MAPKBP1, PRKD3, ZNF827, SLC7A1, GPR137B, NOTCH3, SLC25A37, GATA2, DPF3, APOA1, CTNNA3, ATP1B3, CRADD, FGD5, SEMA3C, HFE, HOXC4, PPL, SLC24A3, HIVEP3, TNN, ARVCF, THSD4, COL21A1, ATP2B1, NRCAM, NGF, HGFAC, MTHFR, FER1L5, HECTD4, CYP17A1, CDC16, CREB3L2, RGL3, PHIP, SH2B3, SNX19, FAF1, NRIP1, CREB1, CFDP1, CACNA2D2, FBLN5, DNMT3B, PRDM6, TCEA2, SLC35F1, WIPF1, GABRB1, PRDM11, NFAT5, DNM3, IP6K1, PDE1A, MAP4, PLCE1, SWAP70, KDM5A, RERE, NOS3, SOX6, JPH2, BICC1, VMP1, TRAPPC9, GPATCH2, MCF2L, PRPH2, CACNB2, FBN1, ABHD17C, BMAL1, PTCD2, SENP2, DOT1L
